Paper: PMC8718573
Source: Rummagene, which extracts columns of genes from supplementary tables. Genes are given as human symbols even where the study used another organism, and not in the table's order.

Column: main.nxml--Gene
Caption: **Table 2**  List of saliva biomarkers used for cancer monitoring, diagnosis, treatment determination, recurrence, or prognosis. The biomarkers are detected by their proteins in saliva or other body fluids. CA15-3, CA27-29, and CA19-9 have been tested for their O-glycans. NSCLC ​= ​non-small cell lung cancer, OSCC ​= ​oral squamous cell carcinomas, PDAC ​= ​pancreatic ductal adenocarcinomas, SCLC ​= ​small cell lung cancer. MUC1∗ is one of the CA19-9 substratesCD33ESR1MUC1ERBB2B2MPCNACEACAM5TPI1GASTKITAFPCALCAEGFRCD274ANXA1PLATCTNNB1CCND1WFDC2MUC16MUC1∗LEPENO2CHGA
Genes (23): AFP, ANXA1, B2M, CALCA, CCND1, CD274, CD33, CEACAM5, CHGA, CTNNB1, EGFR, ENO2, ERBB2, ESR1, GAST, KIT, LEP, MUC1, MUC16, PCNA, PLAT, TPI1, WFDC2
